Source: Rummagene, which extracts columns of genes from supplementary tables. Genes are given as human symbols even where the study used another organism, and not in the table's order.

Genes (6): IL10 IL13 ITGAM JAK2 PTPRC STAT5B
Column: ndt-21-1533.nxml-Table_2-Primers

Paper: PMC12318516
